Paper: PMC11789759
Gene lists read by software from the paper's tables and supplementary files (Rummagene). Names were converted to human gene symbols, whatever the organism studied; row order is not kept.

Column: RA-015-D4RA08205B.nxml-Table_2-Formulation; RA-015-D4RA08205B.nxml-Table_6-Compound
Genes (7): ATP5PF, F10, F11, F5, F7, F8, F9
